Gene lists read by software from the paper's tables and supplementary files (Rummagene). Names were converted to human gene symbols, whatever the organism studied; row order is not kept.

Genes (6): F8 F3 ATP5PF F7 F2 F5
Column: pharmaceutics-17-00093.nxml-Table_5-Formula

Paper: PMC11768502
